Paper: PMC11903885
Gene lists read by software from the paper's tables and supplementary files (Rummagene). Names were converted to human gene symbols, whatever the organism studied; row order is not kept.

Column: 41598_2025_Article_92972.nxml-Table_2-Name
Genes (5): CYP2U1 PLA2G1B PTGS1 GPX2 GGT1

Column: 41598_2025_92972_MOESM1_ESM.csv--Additional_file_1_Results_of_differential_expression_analysis_in_NAFLD_samples_and_CTL_samples
Genes (2246): CEP120 OR6C1 ZNF627 C3orf52 PAQR7 CDH15 SGMS2 NXF1 SPATA12 MAP1LC3B PIGN COMMD8 CNTNAP2 MED11 STC2 TBC1D3B CD163L1 PTGS1 SERPINE3 CIT PLA2G10 OAZ2 CDH13 CTAG1A RAB26 ZKSCAN3 ALDH3A1 PCDH18 HPDL CYB5R2 RPH3AL AP3M1 NLGN3 LHX8 CCDC86 SYT12 DNMT3L NUPR1 BACH1 HMMR TREM2 CENPP POLD2 NEB TNFSF14 ZNF70 HERC6 TSC22D3 ATCAY ATG5 TMPRSS2 NDC80 MRPS11 ALG10B BOLA2 RWDD2B PRAMEF7 CEBPD FGD6 ARHGEF9 GPR152 SLC12A1 SAMD1 ATP1B3 JMJD7 MBNL2 PSTK PRELP CXCR6 GLOD5 MMAB CBX2 ALDH1A3 SPNS2 HAS1 UNC119B AURKA DSE OSBPL9 FOXP2 BEST2 ISM1 COMMD6 OIP5 POLR2L ADH5 BUB1 LSS SH2D1A C11orf65 SORCS2 SBF2 IL6 ZFP36 NME1 HOXD13 NME7 MXD1 KLF4 GBP5 HHEX KCTD18 SRF IFI27 MOGAT3 OGFOD2 ZNF780B CEACAM18 PLA2G1B ADIPOQ ZNF595 GEM PDGFRL SERPINB9 OSGIN1 GTF2IRD1 INVS TMEM144 USP48 SCGB1A1 PSMA4 NFKBIZ ST3GAL5 IQCC OR4D6 PRR4 FAM107A C5AR1 BBS4 SLC3A2 PARD6A IRS1 GPR68 DLGAP4 VRK3 APOBEC3A SLC1A7 RCBTB2 IL18RAP CARTPT KLF10 NR1D2 CCL7 RAB43 FUT3 SIGIRR NETO2 ANKRD45 OR14J1 FAM180A FANCG TMEM40 YRDC PPP2R2A RIPK2 CENPK GBP7 KLHL13 OR4K5 SPON1 C9orf85 OR4A15 TNFRSF13C ZNF69 MEGF11 SGCB RANGAP1 KLRD1 BIN1 GAP43 ZNF585A SLITRK3 GLDN FCGBP YEATS2 TFB1M ZBTB7B PALS1 ELMOD2 ELFN1 CABLES1 TK1 CENPQ YIF1B STON2 CUEDC2 LPAR1 CEP290 PDLIM3 CPEB2 TIMP3 ZNF219 ING2 LYRM2 TUBB3 DYDC1 OR10P1 ATP6V0E2 RNF43 HAS2 GRIA3 MIF4GD SCUBE3 SRM SMO ANKAR SNAPC2 HTATIP2 EPHA2 ZFP90 PIM3 PARD6B XRN2 KCNU1 OR1L3 MRPS14 KRT33B TEF TESK2 ASPHD2 CCNT1 APOL1 CXCL13 LMBRD2 MAMDC2 TMEM88 PPP1R15A SOD2 AKTIP KIF13A PUS1 PLD1 TMEM86A CEBPA GIMAP7 LRRC3 FABP6 SPRY4 CDH18 MS4A12 ZNF33B S1PR2 RTP3 CCL8 SIM2 CHAC1 STAT3 ANKRD35 PKD2 URB2 ACSS2 SLC16A13 GEN1 RGPD1 TM7SF2 HSDL1 CCDC150 TMEM71 SIPA1L2 PTPRCAP MAPK4 NAT1 OR6Q1 HNMT GARIN1B ZNF30 PTPN13 RFESD ANKDD1A PASD1 DUSP5 KRTAP3-2 TMC7 KRT28 DNHD1 SLC2A3 ADM ARMCX2 KLHL27 WNT2 NR0B2 MCAM SSX4B S100P CRYAB NR1D1 PGPEP1 TSPAN16 ABL2 SERGEF TMEM79 FLAD1 MORN2 USP43 CLEC4D KRT80 XKR4 GAB1 AACS NEDD9 NAIP ZNF436 BARD1 DEFA3 MAL2 MT1B CRYGA PCDHGB5 SUSD3 FRAT1 JRKL BTN3A1 ZNF174 DDX21 B4GALT5 CUEDC1 NAV2 LRPAP1 CHRNB1 MICA CCDC149 BLNK DYTN RND1 CASP8AP2 SDHAF1 ZNF165 RLBP1 AGFG2 ZNF557 ENTPD6 IL20RB UBL4B NAGS LAGE3 MVD CTCFL SERPINA1 GLIPR2 SIN3B DNAJC5G IMMP1L GIPC1 PTCHD1 FCF1 PROK2 KLHL3 EFNA5 MYL9 KLRF1 STX17 KLHL15 CD19 C4orf33 SLC23A3 IER5 CDKN3 NUP210L SLC6A13 LMO2 CD274 FAM184B LIX1 PNO1 ARG2 OSBPL2 ARL5B TMEM45B AURKB USP28 KIR3DL3 SPATA7 SALL1 CCDC57 HNF1A CHMP4A KLHDC10 AGAP6 CMPK2 DEFA1 DEF8 LILRB5 ACER1 WBP1 LRFN2 PRDM12 CSRNP3 SGK1 MFSD8 TRPC1 CALML4 SKAP1 GRAMD1C C3orf18 CLDN5 MYC SLC7A6OS SLC22A8 HAVCR1 CAB39L HAND1 OLR1 ELSPBP1 PLEKHG6 EHD4 ANK2 CLCF1 CALCB SLC25A26 HSPA1B EOMES DNAJB7 RNASE13 OR4F29 FBXO6 FIRRM OR4D2 OTOP2 DUSP28 MANBA GSS GML CA9 TNFRSF10D NKRF NUDT7 DYDC2 TGFB3 UST PEX7 BTG2 CYB561D1 PLEKHH3 FSCN3 MMP10 NAP1L3 ACSM1 MLLT10 MBOAT4 NOD2 SCN7A UCK1 EEPD1 BCL2A1 DYNLT2B PRAMEF15 ITGAE KDM6B ZNF658 SLC22A4 PIM1 CLRN3 GLTPD2 DPPA2 TBC1D22A LSM5 ITGA10 MUC20 ITGA2 NHLRC1 HSD17B8 RPS6KB2 GPR83 SENP8 KLF13 SV2C TMEM98 SCCPDH FPR1 PPP1R10 TREML2 GRAP SH3BGR TMCO2 LRRC8B SH2D4A IL1B TBX3 CD160 CD7 REPIN1 ACP6 THBD CD8B PRLR SKP2 COG4 ISG20 BAG1 FAS GAGE12B OR51A7 GABRB1 SLC6A12 TPST1 SCARF1 ANKRD55 GNA15 GIMAP1 IDI2 FIS1 HBD SERPINB4 OR2B11 PIGR RGPD2 AIF1 ZNF616 ZFP62 CARD9 RAG1 F8 ZDHHC2 RTN3 ADCY10 ACSF2 TFRC UBTF SLC7A6 RNASE8 DLGAP5 PPFIA2 TLN2 DOLPP1 MC2R FOLR1 SLAMF6 CH25H OR4C15 NOP58 SLC22A25 SOCS1 RASD1 ZFP14 RAP1GDS1 OR2A7 EPO ETAA1 FAM50B SPMIP3 GCNT1 TOP2A ID4 NAT2 DAO C15orf40 PRPH OPA3 PIN4 PPL IL20 APOLD1 GRAMD4 PTGER2 NLRP4 ROGDI HAPLN4 TBC1D26 LALBA ACAD8 ZNF311 CYP21A2 RIBC2 FGF9 ARHGEF5 ZNF460 PRM2 POM121 GATA6 TBX15 CRYGB PTRH2 CDC20 MAGEE1 FIGN GPLD1 GPAM MSH2 DDI2 FZR1 SP110 RANBP3 ITGAX MTMR4 CIMAP1C PLAT PIP5K1C LDLR KIF22 TBC1D14 TRAPPC2 NHLH1 CLEC4E PDE4D PCSK9 GMNN VSNL1 CACNA1H PFKFB3 ZFYVE19 HSF2 CLDN14 TMEM64 RHOB FOXQ1 SLC24A2 TCFL5 TBC1D7 MPST SULF1 HDC ZHX1 CD3D PGM5 ZNF214 DKK4 SAMD7 FPR2 STX11 SEMA3C SLC35E4 PSORS1C2 SLC17A4 KLB EXT1 B3GNT5 BMP5 SLC23A1 SPINT2 FAM131A GTF2IRD2B NINL MARVELD3 HOXA13 FOS IGFL3 TDRD7 SULT1A3 CRIPTO VNN2 NWD1 TM6SF2 SPATA18 SRRM4 ACE2 ITPRIP ADAMTS4 KLHL21 PTPRH HSPB6 RMND1 ZBED5 PGM2 DBI OR6C3 LHFPL5 C10orf88 INA SSX2 FADS2 S100A9 CHST3 CTNNBL1 NCAM2 SLC33A2 SCG5 OR5B12 UPF3B MTRFR PLA2G3 OR5AK2 TMEM9 OR11L1 CDKL2 CGB5 ELMO3 RDH11 HS3ST6 LRP4 TTLL6 TMEM14A DET1 GZMA ERF SLC5A1 FASTK PELI2 NMNAT3 PMM2 NADSYN1 FOXD2 GSTM4 SPC25 NOTCH3 REEP4 SEC14L3 RFK COMMD9 OXCT2 YPEL1 CLVS2 CACNG3 ADRB2 ZNF552 RAB3D ETV3L GDF3 RAPH1 ACVR2B PNRC1 VPS45 CLDN3 GINS2 CDC50B IQCK ITSN1 TIPARP OXT STK17A LIN7B KRTAP8-1 KLF5 RASA2 MOCS2 ANKRD1 POLG2 VCY ADAMTS1 PLVAP TMEM106C LRRC19 OTOP1 FOSL1 SLC1A3 DMRTA1 UGT2B11 STX18 SMARCD2 TTC32 IGFBP2 PSMB9 GFRA3 FNDC5 DNASE2 LYST CMTM2 CMC1 IP6K2 SEH1L ASCL2 CDH23 DACT1 TOX3 ITGB3BP TACSTD2 NEIL2 ZMYM3 GPRC5A KCNK1 NDUFS4 OLFM2 AZU1 NPTN LCMT2 CREG2 ACP5 ALOX5AP TMEM145 OPTC MLF1 TTLL5 GULP1 HVCN1 RETN SRGAP1 ARMC6 RELB APOA5 GPR179 EHMT2 NUP50 GPR15LG SH2D7 GPR37L1 SPATA13 CHSY1 TRH PPIL6 HIVEP1 DUSP10 KIF23 CD93 STH EBF1 EDN1 KIAA0232 POU4F1 TBC1D19 PKIB SPDYE1 RGS9BP NTAN1 FICD CAMK2G IFIT3 SDK2 ETNK2 PTX3 SIRT2 MAD2L1 LILRA6 COMT KLK4 DCUN1D3 BAZ1A IFT52 GIN1 ZNF462 BEST3 ANXA8L1 MPHOSPH9 MOGAT2 B3GNT6 PVR CXCL2 TRIOBP ZNF117 RANGRF COQ10A AMACR IL2RB RPL35A RASIP1 METRNL PKD1 C12orf76 SIPA1 C1orf53 LMNB1 KCTD13 PBOV1 NOG CCDC51 CD300LB SEC14L1 ZNF2 MAZ RPE GADD45B HYAL1 CD9 ATP2B2 NLRP2 DUS4L TMEM41A CCL3L3 TTLL10 ADH7 KLRB1 SNAPIN SFN SERPINB1 NUP98 ERBB2 DAND5 IDO2 SMG6 BIRC3 TRIM41 SLC25A42 NFKB1 NAMPT MRPS34 AVPR1A MTO1 BIVM ST6GAL1 C1orf35 CRB3 B4GALT1 MAPKAPK2 POLR2E COL5A3 PLAUR ZNF843 ATRN KBTBD7 CCT7 KBTBD6 POLE2 SPAG11A SELL MAPDA NXT1 SOX17 ELF3 SPC24 NLRP9 NOS1 VPS8 LRP11 HAPLN3 SIRPA IFIH1 PTRH1 TNR MAMLD1 NECAB1 QDPR CASP3 CD3G CDKL3 ADM2 NFX1 RAX2 TRIM15 PLCB3 RBM44 GJB1 MOGAT1 IGFBP1 DTNB FMO1 UBL5 OAS3 CHAF1A VEGFA DENND4A VWF ADAM17 CXCL9 PCDH20 RNF186 SOX7 HRK CCDC25 PTPN4 NKD2 AGPAT4 OR4C13 PTH2R F3 CRY1 ALKBH4 VAPA CCL20 SPHK1 AHNAK CYP2U1 TLR2 PLEKHO2 MYPOP CHIC2 STRADA BRD8 TRAPPC6A ADSL AKAP19 TMEM156 FREM2 SHARPIN CCL5 NRIP3 DEFB115 THPO OGG1 IFIT1 MIXL1 GAD2 PELI1 ZNF652 TMEM158 ZNF606 PRAMEF6 AP2B1 MNT SLC25A18 HEXIM2 GALT GPR146 MTFMT FGF21 SPAST PIGB RBBP9 MEMO1 ME1 PATZ1 ATP6V1B1 PFKP CYP7A1 DEPDC4 MRPL47 ANKS4B CCDC127 CBLN3 DGCR6 CSDE1 MTHFD2L UNC93A CBX4 PSMB11 HBEGF GADD45G LONRF3 FAM110B CENPO NUSAP1 ADAMTS5 NOPCHAP1 SYNPO2L HTRA2 TRAIP RBM38 CEACAM20 FSBP AKAP12 TTC31 SLC35F1 KRT222 GUK1 ACBD4 NPHS1 FAM168A ZNF100 ATG9A TOR3A CXCL5 DSG1 PLEKHG4 SLC13A3 TRIM32 SCNN1B CPOX ANGPT2 NAT8 CDKN1A DCK MNDA PRIM1 SOX6 MANBAL ABCE1 CLSTN2 SH3BGRL TNFRSF1A CYP24A1 CD2 ATP8B1 NPTX2 RFX7 FAM47E MPZL2 AKR1A1 SLC7A1 IRAK1BP1 SLC25A32 RPS26 PXT1 CCDC9 PMP2 SIX3 DBH CDK5 DEFB126 SPTLC3 MIDN ACBD5 LRRC31 DNAH6 TTPAL DFFA OR7C1 NCOA7 SIRT4 NBL1 SLC20A1 ASIP XPA FUNDC1 FABP4 ANGPT4 FANCL SCGB3A1 CYSLTR1 CAMTA1 AGBL5 BEST4 PSMF1 ZNF429 VCAN CD244 MBD3L5 FBXO27 CADM2 BCL2L11 TMIGD1 GCA TUBB2A PLCG1 UMPS DFFB CCNL1 COPZ2 KLF6 PIGW IRAK3 GPR142 ASTE1 GZMH KLHDC8B PEX11G MMP19 DPH5 GPRASP2 PHRF1 CDA RASSF4 NLRP11 COG5 APH1A LRRC8D TMEM139 PPRC1 SEC14L4 ETS2 TLR3 OR2H1 LILRA5 MECR VTI1B CARD16 NFE2 RBPMS AGPAT3 MAK16 CEP78 MDP1 SCNM1 OR10A6 ANKRD39 RRP12 CYP20A1 CCR1 NLGN1 ZNF555 TSPAN17 NLRP5 TGFBR1 RNASEH1 PHF6 TARBP2 KCNE4 JAK3 PPP1R3C STON1 LCN2 FAHD1 NXF3 MEP1B DHRS13 SMAD6 CD83 LRRN3 ANXA1 KLHL12 SERTAD1 CCNF MYL6B CALN1 UROC1 C1orf210 VIL1 FAM149A ZBTB3 ZBTB16 SCGN ZFP36L2 RND3 FBXO2 LENG8 C2orf66 PRR20B DTX1 PDIK1L BCL6 OR10V1 MRPL28 FAM111A UBTD2 SEMA3A GNL3 LRIG3 CXCR1 RAPGEFL1 WNT5A NCAPG2 OR8D2 HYI NOS3 DEFB118 CXCL1 TACC3 ZNF132 NR2F2 KDELR3 QRICH1 S100A14 TLR7 ZNF691 RAC1 PRMT2 SH3BP4 SEMA4A EDAR AQP11 HCLS1 S100A12 GNPTAB LRRFIP2 SLC22A7 ZNF33A PRRG2 SLC19A1 IL32 GPNMB ZDHHC23 ZNF441 ARGFX ARID3C MAP3K8 CRYBA1 SLC25A12 PDZK1 ZNF821 FAM9B MAPK3 ODAD2 POTEH FGFR2 ZNF674 ZNF597 OR1M1 C11orf68 JUN ABCC6 SCNN1A LSG1 MAP1LC3C ZNF605 SMARCA2 SQLE BATF3 THBS1 LGALS4 ZNF84 IER3 BST2 GIMAP2 FKBP14 ZNF446 PCTP IFFO2 FRMD4A ABCC4 ZNF121 SBK2 ANXA9 PPY FAM124B SERTAD2 RGS1 ACSS1 OR4F5 ZNF784 FBLN7 ANXA6 R3HDM1 ATP2B4 MTNAP1 CBX8 COX7B2 ABCA9 VPS37D DRD1 OR7D2 CCL2 RSAD2 SLC25A23 GLYATL1 ESPNL ST6GALNAC5 CLDN7 C14orf93 CCDC125 ISCA2 THYN1 FOXO1 DAB1 CHST13 PPAN HMOX1 SPANXA1 MVK OR52I1 ITGB8 SEMA4B MCL1 STOML1 PRAP1 CBFB P4HA1 BTC TMEM92 PNPLA3 BRSK2 CLPS GAGE12C PDE6G STEAP4 PLXNA3 FNBP1L ACTG2 PMS2 TNFAIP3 ASNS APC KANK2 PPP1R16A DBP SCN8A DENND2C DDAH2 IFI44 STUB1 PNLIP DOC2B GAGE12F GJA1 PRSS3 PRKAB2 DNAH5 DEFB106B FYCO1 ADISSP LIAS NR4A2 REM1 ZNF804B NR3C1 PSKH1 CHST6 FZD1 PEG10 TCTA IFNGR1 GLT8D1 MAK OR2F2 TUBA3E RIN1 EPS8L2 GALNT3 PRIMA1 CNN1 SOCS2 SIM1 PHACTR4 TRIM24 P2RX1 NHSL3 THOC5 TEAD4 TNIP3 FAM178B AHDC1 SELE RAB11FIP3 ELOVL1 KCTD14 POLR1B SLC22A11 GPR3 PRAMEF18 ITPR1 ACYP2 DPH2 CBFA2T2 GPR27 ARHGEF16 CYP39A1 UBL7 PIGF NOL3 SAC3D1 CD247 THADA TIPE3 ANXA3 TERF1 PAPPA PRPF40B KLK13 BOK SS18L1 TAP1 FBXW10 ZNF664 CDT1 ADCYAP1 MREG ZRANB3 SERPINE1 SLC25A29 SNRNP25 CTNNBIP1 OR51I2 AGBL4 ELL PCDHGA3 DHODH DNAJA4 TRIM39 DIS3L NUDT12 CTSG PPIH ITLN1 CCL22 MAMDC4 NBPF20 ZFR2 SPACA5B WNT10B HDAC11 VEGFC SERPINB8 FOXN4 EPHA1 GPD1 GUCA2B NEU4 MYO18B LIPN GCNT3 MFGE8 MCM5 CIB3 PIR PDK2 PTGES2 SPATA3 IRS2 TMEM185B NOP16 ATP8B4 CYB5R1 ZFTRAF1 PRR15L CASS4 RGS2 MT1A CCDC148 FUT5 PARP16 BMPR1A TSLIG1 FAM177A1 RETNLB KRTAP17-1 HES6 FAM117A NME6 OR51Q1 SIGLEC10 TNIK CHRD ING4 MMACHC LRP2 OR11H12 MMP9 BCAP29 APLNR RNPC3 ICAM1 TBC1D13 HSD3B1 S100A8 FRMD6 KCTD8 SLC46A1 COQ3 TRMT2B EGR1 NIP7 ZNF514 STAG3 FCGR2A CABP5 KLK2 UGT2B28 CLCN5 CACNG2 UBAC2 ABO KBTBD3 TRIM35 PHLDB3 ANXA11 GAGE12E HTR3C SGSM3 PHOSPHO2 SERPINB2 AKR1B10 EML2 NCAPG CTDSP1 GPR82 IL17D MCM2 NCR1 GPBP1L1 GPR32 MORN4 ANKRD29 PADI4 MSX1 CIDEC OR2V2 ZFPM1 ODC1 LAMA4 TGM2 TIPE2 CSF2RB HYAL3 ABCC9 ODAD1 SLC16A14 ITGA8 ASS1 HLA-F NLRP8 MYADM CNTLN MRPL10 EFHD1 RBM41 FAM117B MMRN1 HES1 LEP VANGL2 ONECUT1 FADS1 LACTB PKN3 GHRH OAS1 RAB20 PSMA1 IL27 MLH3 TCEAL4 MAF NOL4 NPR3 BRPF1 TRPM1 CCL3 KATNAL1 TMEM218 RASL12 AMOT CCDC112 LYG2 ZC3H8 RGS16 TNFRSF12A EFCAB7 ERN1 CHRDL1 IRF1 SIGLEC14 BAG3 IFI27L1 RAD51AP1 KIAA0040 CD40 PRKAA2 SH3TC1 ZNF226 LONRF2 PIGV HPS5 EEFSEC ZNF57 SLC2A4RG RNF5 PHLDA1 GPX2 HBB MYBPHL CCDC62 PRAMEF20 SULT1C3 RER1 PADI3 NUP153 VPS37B ARL14 CKMT1B NQO2 IL9R RPL7L1 SLC4A8 PTCH2 PSMD10 SPATS2 ARID5B GTF2I DUSP21 RNF152 ZNF253 FBXL15 PRRX1 IL10 HOXB5 ADCY7 POFUT3 SMAD7 ZNF564 TMEM63A VASN APBB3 OSGEPL1 JAM3 SSTR1 ASAH2 NCAPD2 DEAF1 HYLS1 KLRG2 PRLHR KRT24 LENG9 ZNF835 OAS2 CDC7 PPIL4 FFAR2 GNAI1 KIR2DS5 CHRNA10 CLEC1A SSX1 MGP KLHDC7A LGI4 USP49 BCL2L10 NHEJ1 IFT38 BOLA1 ETV3 CDC42EP1 LSM14B GCOM1 KIR3DL1 TCEAL8 GSN UBE2T RNASEL UBD ENSA RASL11A RABIF CD48 ZNF823 CACNG7 FJX1 GLRA2 SLC25A34 TRAM2 GKAP1 KCNK5 CSF3R KLF11 MIPOL1 ATG4C CA4 EED OR4F17 NUDT16L1 OR2AE1 WWC1 FAM90A1 PRF1 BMP2 CLEC5A TMEM60 IL1R2 DUSP16 ART4 OSMR HLA-G FEN1 GPRASP3 GDF5 EEF1A2 TFPT FNDC4 ASB8 ITPK1 ARID4A PLAU PRKAR1A SLC7A2 C8orf48 FOXP1 RHBG FAM13A LINGO2 ZNF584 KLC1 JOSD1 GRIP2 ARMCX6 OR12D3 MUC17 HNRNPU CKAP2 ST8SIA5 CADPS2 ITLN2 ZC3H12A NPFFR1 SHBG RSPH10B2 NOL6 YPEL2 ZSWIM4 SERAC1 SDC4 LRFN5 PTTG1 SH2D4B TIGD2 PDP2 HSPA1A ZNF177 FBXL17 GPR4 PIM2 SUOX DPEP3 CHSY3 BCL3 HS3ST3B1 C11orf52 PRDM8 FRK MRPS12 ENO3 HOMER1 LSM4 OR5H15 C1orf74 ZNF503 RAB27A DCPS SAA1 OR4F3 PLSCR1 TMEM37 TASP1 MRGPRF PNLIPRP3 ATF7IP ATP2B1 ZNF280B ZNF254 RAB4B ROM1 FOSL2 ZNF878 ODF2L FAM110C SPSB1 SOX3 KANK4 TRMT11 LIN28B FSTL3 ECHDC1 INHBE ZNF480 PHYHIPL GRM8 RIMKLB POU4F3 ANXA13 ESCO2 C7orf25 CCT8L2 ISG15 ABCG8 THAP1 SENP7 LTBP4 BTD AUH KRTAP5-2 FAHD2B CHI3L1 ENHO ERCC8 MAST4 OR1L4 PPP1R3B TCF15 OSR1 ZNF133 OR5V1 WASF3 IER5L CC2D1A MLYCD PRPSAP2 IFI6 CDC42EP3 TDRD3 HOXB2 ART3 SLC8A2 C12orf60 AMDHD2 ZNF248 C19orf25 MAP3K14 REC8 HTR2B DUSP8 ADAMTS16 C1QL4 C2CD4A HAL KLHL28 SLC1A4 BCAR3 IL4R TBC1D3G KL FKBP3 SLC5A8 NSD1 LEPR JUNB CREB3L3 RFXANK KRTAP10-3 GJA9 P2RY11 DPYSL3 PRR22 ANKRD50 TXNDC17 KCNA10 PMP22 IGFL4 TMEM187 RALGDS MYL5 FRMD7 DGAT1 MKX IGF2BP2 CCL26 WNT3 LY6G5B FILIP1L TCEA2 GABPB2 CD276 ACCSL SPG7 TWSG1 TUBG1 GHSR MRGPRX3 USP18 CNPY1 MRPL11 RCAN2 KEAP1 KRT16 CT47A6 HCN3 CITED4 HIF1AN RWDD3 TRHDE PLLP USP30 NRG4 XAGE1A CD59 GFM2 ASPM AMPH LRRC2 DYNLT5 OTP KLF3 NIT2 MYH11 TFAP2C CAMK1 MTHFD2 TBX10 TMEM233 TYMP PTPN1 KLRG1 OR6M1 PRR23A ZNF524 C19orf44 SLITRK6 NOLC1 NANOS2 EPB41L5 GRM4 ITGB1BP1 SIGMAR1 TUBB6 CISH TGFBR3 CCDC77 ADRB1 FHIP2B AMMECR1 HSD11B2 LGR5 CASP4 COL9A3 FCGR1A HCN4 LILRB3 SLC5A9 DAPP1 QSOX2 CSRNP2 PLEKHA6 EMP1 NCK2 SEC14L2 PITPNM2 PSG1 TSC22D2 ORAI3 TTPA MESP1 PACS1 PPIAL4G CYP2S1 RIMKLA ACOT8 SIX4 ETV7 ABHD8 TEX28 CPA4 D2HGDH HEATR4 RGS4 SERPINB6 TRADD METRN FOXC1 LRRC37A2 SLC25A20 SLC25A22 GSTA4 PTPRO ST8SIA2 RABGAP1L TSC22D4 HDAC8 FLNC MMP2 SBNO2 ARSF SPACDR XYLT2 SLC25A40 MPPE1 REPS2 ITGB7 SYTL5 TGFB2 LMOD1 HES4 RTP4 ERCC1 MUC21 SAG ASF1A MT1M TIFA SP5 TARS2 CLK2 OLFML2A CACNA2D3 AXIN2 SLCO4A1 PPARGC1A ZFAND2B MYOM1 CRYAA MRPS9 BYSL SESN3 SLC10A7 CEP15 TMEM182 SYNE2 BCL9L TOMM6 STXBP1 S1PR3 LARS2 TSPAN8 GDE1 HELB HPS3 FAM43B LATS2 PLEKHF1 TCAP CFL2 PAQR4 TNFSF10 ATP1A2 STK17B KRTAP11-1 DIP2C CCR6 UGT2A3 STC1 C1orf198 SNTA1 GRINA C17orf75 ZNF805 SIRPB1 JAKMIP2 CD44 RAG2 ZNF660 CIMAP1B FBXO8 THAP2 POMZP3 OR2L8 SCRG1 CDH4 ARL4D TICAM2 NKG7 IL1A ERI2 ERCC2 PIK3R2 TMEM177 IFIT2 FOSB MTA3 NFIL3 OR4K1 KIR3DL2 LIF SDC1 KCNMA1 PANK1 LTB PTPRA ARSA ID1 HHAT SIK1 EI24 RASL10B PROK1 DBNDD1 NPM2 NUAK2 BBS10 SACK1E C2CD4B GFPT2 KCNJ10 MRPS27 CD37 PTGS2 PRDM7 IKZF4 IRX2 HDHD3 TM4SF1 ACTRT2 TPPP2 TMEM18 SCGB1C1 DERPC BEND7 BTBD16 RFNG ABHD2 UBC IFNA14 TPRKB ZNF28 RBM28 TBC1D2 FPGT CD14 SHISA4 ZNF367 TP53TG3 OR4F21 RNF26 LRAT EMP3 YIPF2 MAP2K5 RASGEF1B MYBPH ZKSCAN4 CAPN12 COL15A1 ACTA2 RBP5 LRP2BP ATAD3C TYMS DUS3L PCYT2 ADAM30 H6PD GAGE12J PLCL2 MAFG ITPKA ZNF385B SOD3 NBR1 OR52B6 ELMOD3 TXNDC5 RSPH9 GGT1 BRF2 NPS MMP3 HTRA4 GPR63 CLDN16 PHLDB1 KCNS1 NOS1AP AFP FAABTP SLC41A3 STX1A CYP11A1 PIP4K2B RNF175 TRIM74 DNAJC27 SV2B ARFRP1 TMOD1 SOX11 NNMT VHLL SLC5A7 THRSP APCDD1L PBLD MIOX APOD OSM INHBB SHD IL13RA2 HEMK2 TMEM169 OASL FGFR1 TPRX1 OR2J3 SCRN2 FIBP OR2S2 TCF7L1 ZYG11A STARD10 DDO PDE6D ZBTB4 MTRF1 LYL1 SPHK2 C1orf174 RRS1 CHMP2A NIPAL2 PLCD1 LIAT1 TMEM101 FAM53A CSTA ADAM12 SPRY2 OR51V1 CCNA1 LARP6 HABP4 MAFK BACH2 CYP27B1 IRF4 CCDC93 TRIB1 CHST9 TMEM42 CRISPLD2 RALGPS1 CBX1 SLC11A1 PPP2R1B CUTA
